Source: Rummagene, which extracts columns of genes from supplementary tables. Genes are given as human symbols even where the study used another organism, and not in the table's order.

Genes (5): S100B, CCL21, SPP1, IL6, CXCL10
Column: fimmu-12-808839.nxml--Marker
Caption: Some potential biomarkers that have been reported in NPSLE patients are summarized below in **Table 3**  Molecular markers of neuropsychiatric SLE (NPSLE) or other SLE comorbiditiesα-KlothoANRILAPOA1-ASCCL21IL-6IP-10NOS3-ASOPNS100B

Paper: PMC8792845
